Source: Rummagene, which extracts columns of genes from supplementary tables. Genes are given as human symbols even where the study used another organism, and not in the table's order.

Genes (51): AIM2, BAK1, BAX, CASP1, CASP3, CASP4, CASP5, CASP6, CASP8, CASP9, CHMP2A, CHMP2B, CHMP3, CHMP4A, CHMP4B, CHMP4C, CHMP6, CHMP7, CYCS, ELANE, GPX4, GSDMA, GSDMB, GSDMC, GSDMD, GSDME, GZMB, HMGB1, IL18, IL1A, IL1B, IL6, IRF1, IRF2, NLRC4, NLRP1, NLRP2, NLRP3, NLRP6, NLRP7, NOD1, NOD2, PJVK, PLCG1, PRKACA, PYCARD, SCAF11, TIRAP, TNF, TP53, TP63
Column: 13148_2023_1618_MOESM3_ESM.docx-0-Genes
Caption: pyroptosis-related genes (Reactome pyroptosis) from the Molecular Signature Database v7.4 (MSigDB). Additionally, we identified **3**  Additional file 3. Pyroptosis-related genes (PRGs)

Genes (29): ATG12, ATG5, CSNK2A1, CSNK2A2, CSNK2B, FUNDC1, MAP1LC3A, MAP1LC3B, MFN1, MFN2, MTERF3, PGAM5, PINK1, PRKN, RPS27A, SQSTM1, SRC, TOMM20, TOMM22, TOMM40, TOMM5, TOMM6, TOMM7, TOMM70, UBA52, UBB, UBC, ULK1, VDAC1
Column: 13148_2023_1618_MOESM2_ESM.docx-0-id
Caption: mitophagy-related genes were downloaded from the Pathway Unification database (https://pathcards.genecards.org/), listed in Additional file **2**  Additional file 2. Mitophagy-related genes (MRGs)

Paper: PMC10765803
